Paper: PMC12294033
Source: Rummagene, which extracts columns of genes from supplementary tables. Genes are given as human symbols even where the study used another organism, and not in the table's order.

Column: diagnostics-15-01749.nxml-Table_1-Biomarker; diagnostics-15-01749.nxml-Table_3-Analyte_pg_mL
Genes (8): APOE VEGFA SERPINE1 SERPINA1 ANG MMP9 MMP10 CA9

Column: diagnostics-15-01749.nxml-Table_5-Biomarker
Genes (7): CA9 MMP10 VEGFA SERPINA1 ANG SERPINE1 MMP9
